Paper: PMC9492657
Gene lists read by software from the paper's tables and supplementary files (Rummagene). Names were converted to human gene symbols, whatever the organism studied; row order is not kept.

Column: 41467_2022_33272_MOESM6_ESM.xlsx-工作表1-Unnamed_1
Caption: primers and joined using the Seamless cloning kit (D7010S, Beyotime, Shanghai, China) (Supplementary Data **4**)  Supplementary Data 4
Genes (7): ATP5PF F2 F3 F5 F7 F8 F9
